Source: Rummagene, which extracts columns of genes from supplementary tables. Genes are given as human symbols even where the study used another organism, and not in the table's order.

Genes (28): MT-ND1, MT-ND2, MT-ND3, MT-ND4, MT-ND4L, MT-ND5, MT-ND6, NDUFA1, NDUFA11, NDUFA12, NDUFA13, NDUFA2, NDUFA5, NDUFA6, NDUFA7, NDUFA8, NDUFB1, NDUFB10, NDUFB11, NDUFB2, NDUFB4, NDUFB5, NDUFB8, NDUFB9, NDUFC1, NDUFC2, NDUFS7, NDUFS8
Column: fpls-04-00153.nxml--Accession
Caption: complex I from leaves and roots were analyzed by ESI MS/MS (Figure 2; Table **1**)  Complex I subunits in Arabidopsis thalianaBovine homolog15 kDaAGGGASHIB9B12B14B14.5bB14.7B15B16.6B18B22ESSSKFYIMNLLMWFEND1ND2ND3ND4ND4LND5ND6PDSWPGIV–13 kDa18 kDa24 kDa39 kDa51 kDa75 kDaB8B13B14.5aB17.249 kDa30 kDaPSSTSGDHTYKY

Paper: PMC3671202
